Paper: PMC12589100 (part 2 of 2)
Source: Rummagene, which extracts columns of genes from supplementary tables. Genes are given as human symbols even where the study used another organism, and not in the table's order.

Column: 41375_2025_2742_MOESM2_ESM.xlsx-Suppl_Table11-Unnamed_13
Genes (1448): DNAJC10 SEC23B FAM185A CIDEC ZNF706 MYF6 DOCK3 MPPE1 DSCAM MLLT6 HNRNPF ANKRD16 TMEM178B IFI44L KIFAP3 HOXA9 PIANP SATB2 DNM2 CERS4 NUBP1 TMEM37 LRRC3B CHPF2 SLC3A2 PNKD SLC38A2 NPHP4 TFDP1 WDTC1 TMEM263 RPS6KC1 DPP8 ZSCAN30 RNF187 CPE RUFY1 POU2F1 DSE CUX1 ELMO1 SETD4 USP10 SIGLEC14 LFNG RNF31 MTIF2 FHAD1 BNC2 ERC1 ZYG11A SLC2A14 HCN2 L3MBTL4 MICB VCF1 NFIA HACD1 UBTF WDR7 FKTN PAG1 MARK4 FLT3 EHHADH PRIMA1 PLGRKT FZD1 PDLIM1 GUSB TECPR2 NDUFAB1 SYT16 BORCS5 PIP4K2A FCAR MVP SYT7 DAZAP1 RNF220 ZNF778 EXT1 PPP1R3B SVBP SNRPN CALY LIN9 ETV6 NCOA4 COX11 NCAPH THAP6 ZNF766 BAG2 ADARB2 WASL TNXB UBE2Q1 MYO1C NFATC1 NUBPL CYTH3 RNF157 WNK1 FGFRL1 BCLAF1 SEMA3A SCUBE2 MTSS1 CCNP SLC35F1 TRIB3 FAF1 ARF3 ST7 FCHSD2 ZNF443 PNO1 UBE2J2 DGCR2 AZGP1 PCGF3 HOXC11 USP45 GRID2 SPATS2 MYO5A DNM1 SLC11A1 PPP2R1A HSPA12B EID3 HNRNPD TRIM59 LAIR1 AGTPBP1 LTBR INPPL1 ANXA5 CLIP4 PELI2 ZNF732 TLE2 PIK3AP1 CYP4F22 GNG10 BBC3 CFAP144 NOL12 SLIT3 STX8 BAIAP2L2 CLIP2 LRRC8B CGNL1 CYREN MARCHF1 CCDC43 COQ7 FER1L6 KCTD11 SERPINB12 GLCCI1 GRIK1 DOCK9 WFDC3 NGLY1 SPIDR BAHCC1 MAST3 PPM1M DDIAS FANCM CAMK1D ALDH1L2 TRPM4 ARMC6 RHBDD2 TMEM87B ZFP62 IMMP1L PCNA CNTN4 DGKE ZFP36L2 ZNF324 DCLK1 KDM3B STRN4 ADORA1 PDK1 CHCHD10 GNAQ SLC66A3 ING1 TMPPE NOX4 RGS7BP PLCXD3 SUN1 GAS7 HOOK2 SNRPF RPLP2 LIMK1 STC2 EEF1D STIM1 MTF1 ITPRIPL2 LEO1 KRTAP4-8 PTPRN2 LRBA ACTA1 SLC16A10 RANBP9 TAF6L NUP210 NGFR PNMA2 BPHL CSF3R OLFML2A IGSF8 TJP2 RERG LHX3 MEST PTEN ARHGAP23 GPR108 ZNF302 MZF1 GPN1 TSPAN18 STK17B NGF BCL11B BICD1 ANKRD33B PLEKHG1 EIF2D DTNB GNB1 SLC35A3 CD300LB DMWD PCDH7 ARAP3 NFXL1 SMUG1 ZBTB16 MTFMT ZNF574 RPAP1 CCDC25 ADAM17 TSLIG3A MEIS2 CDK19 ZNF335 COA5 MBTPS1 ZNF404 SLC47A1 SLC29A4 TTF1 PTPRU GBP6 HS6ST3 CHTF18 AMHR2 MOB3A MORC3 RASSF9 PTK2 CDCP2 LMBR1 SV2C SIRT4 FGFR1 EXOC4 GNMT DGCR6L ZDHHC13 STK32B SMOC2 RASGEF1A CABCOCO1 OR2A25 MALT1 ATP6V1B1 ZNF709 VAV3 MELK MRPS16 PRKCA NUP93 EEF2 PLXNC1 TANK ADNP2 MAN1B1 ERN2 MTO1 EXOSC4 TRIM50 OCA2 NDNF ARFRP1 DHX40 RNF182 COL22A1 PPARGC1B PLIN5 PPP1R2 ADAMTS16 ATXN7 OLR1 SRRM1 WASHC3 USP24 NBR1 COL18A1 STAG3 TBCCD1 NR3C2 ZNF169 MTRR FARSB ZNF681 IL20RA FBRSL1 CTCFL ZNF74 SNRNP27 NEK10 ISCU BCL11A IQGAP1 CLINT1 KIZ UNC79 CCDC40 TSACC TAPBP GNG4 ZNF48 FZD3 RTF2 SLC52A1 ZNF362 SLCO1A2 PACSIN2 MBTD1 LRRC8C KCNK1 VAMP3 CEP63 ERP27 CASKIN1 DNAJB2 CDK17 GNAL HAPLN1 TOP6BL PPP4R2 ZNF618 KCNC1 SSUH2 BBIP1 ZNF486 SLC27A6 CRIPT SDCCAG8 FNDC3B OLA1 HACD3 NIPAL2 LTV1 C2orf78 DBNDD1 IFT80 E2F5 MACROD2 AMY2B ANAPC7 BRD2 ADARB1 OR56A4 NCOR1 ARHGAP10 PABPC1 CREB1 SEMA3F ATP2A2 LRP12 REV3L BLK SPAG17 ZNF716 IFI27L2 ITGB1 PRB3 SENP7 MED12L SPIRE1 TBX20 GBP4 KCNH6 NRF1 SH3RF1 FIG4 PLET1 RNF139 SND1 C5orf24 TRPM2 ZNF594 PCDHB5 ETV4 UGT1A10 FANCD2 AGPAT5 TMEM8B RBPJ FOXP1 PRR18 ZFP42 PRTFDC1 KRIT1 NCOA6 TSEN2 EIF3H ABHD5 CR1 AKT2 ANKRD17 ELK4 SPTLC3 ZFTRAF1 MCMBP TMEM150A RNF103 SFMBT2 TPD52L1 CASP9 NT5C3A RPGRIP1L SIKE1 DEDD PARD6G TAF4 SMARCC2 DYNC1I2 FAM184A IQSEC1 C1orf94 EPB41L5 PANX2 NCBP1 PTPN3 CDCA4 MICALL2 PGAM1 RAB30 TRNAU1AP TRIM24 NOTCH3 TNFAIP8 SH2D3C GNA14 GABRB3 OVGP1 MYO1E GFRA2 LCA5L EMC8 KDM4B NFYC TUBGCP3 MKLN1 KIF26A SYNDIG1 POLK ZNF148 RB1 GDF6 KPNA4 B3GALNT1 TEKT5 PRDM5 NPEPL1 FUT8 ABHD14B KPNA2 SPATA6 CDX2 PARP9 PSMC2 TMEM62 LGI2 CDH17 RNF214 ETHE1 AUTS2 ZNF341 FHIP1A GAK SLC25A17 MAST4 DOC2B PDGFD PTPN12 KAZN LDB1 DYNLL2 ZNF195 RASSF8 IFT88 ZFHX3 WNT9B GALNT9 FAR1 HOXD11 SGK1 ATAD3C CDON AKT3 ARFGEF1 GDF11 HMGN2 TTC39B TMEM183A DDX59 EIF4A2 ZNF384 GCSAML TENM4 BRMS1 HPCAL4 ZNF616 CACNA1C FAM169A PLA2G2F CCL28 SUSD1 ERF PCYOX1L MROH6 CASZ1 NUDT15 MTA1 RBM26 BRPF3 MTFR2 NUDT14 CEP164 VPS54 CRIM1 HS3ST3B1 CPA5 CLEC11A ADGRL3 GARIN3 NUCKS1 ENDOD1 EPAS1 DOK5 PLEK CAMSAP1 CDH18 ITGB7 RAB31 FCRL3 INPP1 ZNF589 EML1 CSMD2 ZNF3 SH3GLB1 TTC24 B3GAT3 TBC1D2B KCNT1 ZNF503 TNFRSF10D ATXN10 PRPF40A NBPF3 TTF2 TCEA3 BAIAP2L1 AGBL3 RPS7 P2RY2 IFFO2 TLX3 TCP11 GAB1 CD5 EHBP1 FUS ABCA1 STAU1 RFTN1 MPO TANC1 ACSS2 RBCK1 REXO2 GABBR2 CDC42SE2 NFKBIZ HNRNPM CHCHD7 KCNAB1 TMEM165 SPINT1 TMEM235 NR2F1 R3HDM2 PAQR5 TRPV1 KCNK9 GAREM1 ARHGEF10 LRAT MAF FAM110D FNIP2 PRTG NCAPH2 CARD19 STAU2 TERT SHOC2 GAS2L3 CDH9 MAFF C22orf42 PRR30 MAPK15 GPSM2 NUDT7 MAP3K7CL PIBF1 AHI1 GDPD5 FAM91A1 TBC1D23 HSPA1L TULP2 PTTG1IP ARHGEF1 KCNQ4 RIC1 ZSWIM7 GABPB2 ZHX3 KLHL35 PXN OLFM1 MCF2L2 BCL2 HS3ST6 MYH10 SALL4 FMN1 TRIL PLA2G6 MYH7B C11orf91 ABHD8 ANKRD30B ABTB2 E2F8 ZFP91 TOP3B MFAP3L MARVELD1 CRPPA HOXA10 RSPO4 CD81 KDELR2 SEMA6A MARCHF3 CHRNB4 SNX29 NFKBIL1 RGS8 ANAPC5 ZNF519 SLC2A13 MIGA2 VPS35L TCP10L DNAJC5 DHRS4L2 MC3R CAPZB ZIC2 LPGAT1 RRAS2 RBM24 MLPH VPS72 ADORA2B WASF2 FBXW7 ZNF682 UQCRC2 OR9Q2 APBA1 GASK1A CFLAR GRSF1 TSHB NOL3 ARSG ZNF611 PLA2G4D APPL1 PALS1 WLS TSPAN5 CETN3 TRIOBP BARHL1 ATP10A DAB1 CAMK2B TMEM131 ENDOG FGD6 ASTN1 PPP1R11 WDR77 REEP3 PLAC9 FCGR2A MRPL16 NOB1 MMRN1 CHTF8 TTC6 LPCAT1 DMTF1 CREBZF WDR27 XRRA1 VSTM2A TRAPPC9 NCOA2 FMO1 CFAP43 HCN4 CACNG4 CDH24 ISL1 PPP1R15A ANKRD40 RNF152 PDIA5 GMCL1 ADD1 DOCK10 ZNF844 ING2 CEP135 UVRAG RAI14 ENSA MPPED2 PIGN HPCAL1 TIA1 ULK4 CEACAM7 TC2N TMEM167B PAN3 FBXL12 IPO7 MPPED1 DDX20 C10orf67 CLK3 TRIM5 PAX5 PHB1 TMEM106C NAIF1 ANKAR KIF6 C9orf57 ALG1L2 BACE1 NKD2 SNX8 RPL14 AP5Z1 ATXN2 MMEL1 PCDHB13 KTN1 RBM39 GULP1 POU3F3 MTREX OGFRL1 POC1B-GALNT4 ZNF426 LMBRD1 PRKCZ ZNF586 MTMR6 PDE4D PRPF6 WDR45B MUC16 LMO1 KIF1B RPS6KA2 NXPE3 CCT2 TBC1D19 IQCE PAQR8 PRDM8 GIPR RAD51B RFESD UQCRC1 TMEM45B SYTL2 MUL1 YTHDF2 GRB14 ANGEL1 AP2M1 SYNE2 SRSF10 NELL2 SHB CCDC190 YY1AP1 FUT4 BRF1 MICAL2 FGD4 FAF2 NCDN NR2C1 PIGU SLC34A2 UNC80 ZFYVE1 MED8 NMBR LRRFIP1 OLAH IMPACT CYP1B1 SMC5 VRK2 MICOS10 CACNB2 EIF4G3 KDM3A LHX9 EYS SLC22A2 RDH12 KCTD2 GLUL TET2 SNUPN NCAN CIROZ NPNT KLHL29 MGLL ZNF20 ZNF365 HYKK SLCO2A1 CMAS POLDIP2 MRPS25 SETD9 ZDHHC5 RBM47 ANXA10 DLGAP4 PAX6 TM7SF3 MEGF10 TMEM184A DENND2C PKIB CAND2 PWWP2B TCF23 CRTC3 ALDH1L1 TMEM220 MRPS6 CCNL2 ADGRA3 ZRANB3 PARD3 NXNL1 RHEB ILKAP EMID1 DCTPP1 RIBC2 PRRX2 TINF2 GOLGA2 LHX6 ZNF615 AMBP TBC1D16 SCAF11 KCNJ4 SGMS2 NPLOC4 STAM2 ARHGAP29 OR10K1 CLPTM1 AACS TMEM123 MED27 NFASC ASIC2 TSPAN17 FERMT2 DHCR24 KCNMA1 SPAG6 HSD17B4 TPD52 PNPLA8 GJB2 FGFBP1 TNIP3 HLA-E FREM3 RAPGEF6 CTNNBL1 LMF2 SLC37A3 TMED3 SEC14L1 VIPR2 MRPS14 CATSPERB GRHL2 ADAP1 MYPN IRAK3 KLHL2 ACOT7 MYEF2 LDLRAP1 TSLIG1 RGS18 CHCHD6 ITGAV SLC25A40 RYR1 PRR22 CHD2 STXBP5 CELF4 NFATC3 CRKL SNIP1 TTC21B NAP1L4 TMEM121B CALM1 DENND1A AARS1 ARHGEF3 DPYSL5 KRTAP6-2 TMEM267 FTL CCDC85A GLDN NTMT2 AKR1B15 MOB1B CCDC69 PMS1 EXD1 SNX9 SNAPC2 CENPV DNAAF5 COX20 MUC19 NAP1L1 MAPT SH3BP4 DBT TMEM200A SLC7A5 MIOS SPO11 ZNF705A CADM2 ILDR1 PALM2AKAP2 DDX60 ZFP69 DPF3 HSPA13 N4BP3 LUZP2 PHF21B GTF2A1L RPL36 CDKL3 EIF4E3 PLOD2 ANGEL2 SLC36A3 MBP MAP2 ACSM2B LYPD6B MTHFS NADK2 TMEM79 UBAC2 TXNIP ANKH INTS6 DNA2 GPR21 BCKDHB MTOR SCARA3 GSX2 PKNOX2 RBMS1 MED15 LYPD4 PTBP2 EVC THAP12 EFEMP1 FAM135A NRDC ARAP1 TEX261 SLC8B1 ATP5PF SHANK1 ACTR3B ERICH2 HMGA2 DHRS12 RNLS HERC2 RILPL1 LMO4 ETV1 ERBIN POLE2 MNAT1 ZNHIT3 PPP3CC INTS1 LAMC3 CCDC88C TXNRD1 SP100 ABCB10 SLC22A15 UMAD1 PGD RFC2 ODF2 TMEM182 B3GALT4 CNBD1 ACOX3 CRYBB3 TRAPPC12 GUCY2D DCUN1D2 EIF5A PCDHGA4 CDKN1C IL17RA PLXNA2 MAP2K5 RHOT2 ROBO1 EIF5AL1 YAF2 FBXO22 AUP1 PDZD8 OAZ1 CDK14 BMS1 CYP3A7-CYP3A51P NPPB SLC12A6 CORO1B GABRG3 NCR3LG1 CARM1 KPNA3 ZNF679 CNTRL GGT1 MAGI3 RAB11FIP3 CTDSP2 ELMOD3 KIF13A H1-7 PIMREG ASPSCR1 C4orf17 TMEM86A RORA CRHR1 FOXA2 BARX2 FANK1 SERTAD3 GLB1L IL1RAP LTN1 ECI2 SIAH2 TTC39A USP43 RAB32 DNAJC11 GPR156 CPNE9 GRINA ZC3HAV1 TPPP NEK11 HES6 SRGAP1 FKBP5 ARID2 RPS8 TACC2 CREM SERINC5 PLEKHM1 TFAP2D PGR ULK3 SCTR RABEP1 DOP1B HS3ST5 SPATA4 RAD54B BTBD3 AK9 ESYT2 GOT2 COIL KIAA0040 DIP2C PGBD4 PCDHGA2 PROCA1 INPP5F SLC20A2 ANKRD55 COL27A1 CHMP4B TVP23A MEDAG COXFA4L3 CDH15 CST6 HOXD8 GBP3 RNFT2 IFIT1 TMEM170B ERCC6L2 SDK1 ASAP3 WBP1L ARRB2 ZNF597 SUCLG2 PLG POMT2 ESPN NUP54 TSNAXIP1 LRRC18 NKX2-4 TMA16 HTR7 ATP6V1H ZC3H6 OSBPL9 GCK KCNG3 PCNX1 NPRL3 LPAR1 DNMT3A YWHAZ ARHGEF7 ATP12A PARP15 ST6GALNAC2 SLC9A3 DNAJB14 URB2 STX16 ART3 ELF2 TRIP10 CLMN DLC1 ELAVL2 PLAAT5 KRTAP4-5 EXOC6 SLC66A2 WTAP CLTCL1 POU4F2 GSTA3 CD47 DHFR CELF2 SCFD2 SNX30 GFRAL MED23 RASA2 PPP1R16B TRAM2 CNTNAP2 INVS TRH IGFL4 SIRAL2 MIGA1 EHMT1 FMO5 WDR47 ST20-MTHFS GOLGA8M IMPA1 OSMR THAP1 SLC6A4 KCTD5 BHLHE40 TTC39C ACSL1 CCDC125 RPRD1A ZNF736 DNAJC21 ILRUN RPL10A PGBD1 TRIM27 A1CF VEPH1 ACSM3 SCYL2 UHRF2 SLC10A4 RNF19A CDK5RAP2 DEFA3 TOR4A ZNF136 GLIPR2 BTN2A2 RAB3GAP1 TRIP12 ZNF628 UBTD1 NSMAF PTGR2 DENND3 COTL1 SLC46A2 QNG1 ATP1A1 SMG9 NSD2 PLK4 DYNLRB2 ZNF821 STK33 LY6G5C DPYD PTPRJ SPATA21 DCUN1D4 HBS1L STRADA SLC16A5 DNPEP H2AC14 AQP2 ZNF146 PPP1CA MCM2 PAX2 PPHLN1 RBPMS S1PR1 AFAP1 NDUFA6 MOXD1 RAB6D EIF2B3 ZCCHC4 SCD5 SUGCT USP49 ZNF517 TMEM135 MROH7 KBTBD11 PARD6B SLCO3A1 NOS1AP RGS12 MTHFSD GPAT4 PNPLA7 SLX4IP RHBDF1 KMT5B WDR86 SERPINB6 GPR63 PPP2R2C FOXO1 RNASE4 ACVR1C LARS2 CPNE7 CSNK1D SLC18A1 CPLX2 FSD2 PDGFRL INSC STAT5B SPTLC2 PSD4 CGN TMEM50B SLC36A1 CYP17A1 ADCY3 LETM2 EPHA2 RTKN2 ZNF440 CDKAL1 AP2A2 HDLBP MSH6 NFATC2 RAB2A DNAH7 RASGRP2 PON2 FKBP10 NIPSNAP1 RGS6 CBX3 PCNX2 PLAA CLPTM1L OAS1 CSDE1 PTPRF ECHDC1 ADAM32 HP GRK4 CCDC150 INHA SGO2 CDC73 HOXB4 RMI1 ZNF438 LRRC8D LYSET CBLN3 SMAD2 MICU2 FIGN LRRC2 HIBCH EPHA8 ENPEP YDJC ATM TOMM34 CENPM ZFP36L1 ABLIM2 GOPC NBPF8 DELE1 PTP4A2 NEDD4L SNX14 ZNF385A PIN1 HTRA3 DPAGT1 ZNF77 SFT2D3 MMP26 TNKS2 PAPPA2 SRGAP3 VCL AKAP13 SMARCE1

Column: 41375_2025_2742_MOESM2_ESM.xlsx-Suppl_Table14-Unnamed_4
Genes (33): TGFB1 IKBKB MT-ND4 ALDH1B1 TGFBR2 ALDH3A2 GPI QPRT NDUFS8 MGAM FASN PNP NDUFV2 NDUFS3 ALDH7A1 MT-ND3 SLC25A20 NDUFA8 CHUK ALDH9A1 FBP1 NDUFV1 ITGAV SLC22A5 RPS6 EIF4A1 ALDH2 NDUFS2 TGFBR1 SLC25A29 ACACB NDUFS1 MT-ND1
